Paper: PMC5234836
Gene lists read by software from the paper's tables and supplementary files (Rummagene). Names were converted to human gene symbols, whatever the organism studied; row order is not kept.

Column: pone.0169553.s012.docx-0-UCSC_reference_gene_name
Caption: A full list of these 44 differentially methylated CpG sites can be found in **S3 Table**  Differentially methylated CpG sites identified in our study.(DOCX)  Click here for additional data file
Genes (27): ACOXL, AGRN, CIMAP1B, CMPK2, DDX60, GGT1, GSE1, HELZ2, IFI44L, IFIT1, IFIT3, IFIT5, IFITM1, IRF7, LGALS3BP, MICA, MICB, MX1, NLRC5, OAS3, PARP14, PLSCR1, RABGAP1L, RSAD2, RUNX3, SAMD11, TRIM22
